Source: Rummagene, which extracts columns of genes from supplementary tables. Genes are given as human symbols even where the study used another organism, and not in the table's order.

Genes (19): ADAMTS4, ARHGAP4, ARHGAP45, CD177, CD79A, DOK3, MZB1, NPDC1, RASA4, RASA4B, SDC1, SH2D3C, SH3BP1, SIK1, TMSB15B, TP63, XCR1, ZAP70, ZBTB17
Column: 41598_2022_Article_17546.nxml--Gene_symbol
Caption: A total of 4**2**  Differentially expressed genes of interestCD177MZB1SDC1CD79ARASA4BXCR1SH2D3CSIK1TP63ZAP70HMHA1ARHGAP4RASA4ADAMTS4SH3BP1NPDC1MIATDOK3ZBTB17TMSB15BMTRNR2L13

Paper: PMC9356141
